Paper: PMC8140439
Gene lists read by software from the paper's tables and supplementary files (Rummagene). Names were converted to human gene symbols, whatever the organism studied; row order is not kept.

Column: 13049_2021_882_MOESM2_ESM.docx-0-; 13049_2021_882_MOESM2_ESM.docx-1-
Caption: The following databases were searched on 7 April **2**  Additional file 2. Search strategy
Genes (14): RPS21, RPS19, RPS20, RPS5, PSMD1, RPS23, RPS13, RPS17, RPS16, RPS18, RPS25, RPS26, RPS15, RPS24
